Paper: PMC9294532
Gene lists read by software from the paper's tables and supplementary files (Rummagene). Names were converted to human gene symbols, whatever the organism studied; row order is not kept.

Column: Table12.xlsx-Sheet1-Gene
Caption: Click here for additional data file
Genes (11): CHUK, GRK5, PDK4, EPHA7, GRK6, MAPK13, MAPK11, IRAK1, RET, GRK4, TAOK3
